Paper: PMC3872053
Gene lists read by software from the paper's tables and supplementary files (Rummagene). Names were converted to human gene symbols, whatever the organism studied; row order is not kept.

Column: v1.xml-Table_1-Gene
Genes (6): BAP1 FH FLCN MET PTEN VHL
